Paper: PMC10552997
Source: Rummagene, which extracts columns of genes from supplementary tables. Genes are given as human symbols even where the study used another organism, and not in the table's order.

Column: medi-102-e35193-s001.xlsx-target-Unnamed_4; medi-102-e35193-s001.xlsx-ingredient_all-PTGS2; medi-102-e35193-s001.xlsx-targets_finally-Gene_symbol; medi-102-e35193-s002.xlsx-Sheet0-Unnamed_6
Genes (202): ABAT, ABCC1, ACACA, ACHE, ACP3, ADCY2, ADH1C, ADIPOQ, ADRA1A, ADRA1B, ADRA1D, ADRA2A, ADRB1, ADRB2, AHR, AHSA1, AKR1C1, AKR1C3, AKT1, APOB, AR, ATP5F1B, BAX, BCL2, BCL2L1, BIRC5, CACNA2D1, CASP3, CASP7, CASP8, CASP9, CAT, CAV1, CCL2, CCNA2, CCNB1, CCND1, CD40LG, CDKN1A, CES1, CHEK1, CHEK2, CHRM1, CHRM2, CHRM3, CHRM4, CHRM5, CHRNA2, CHUK, CLDN4, CRP, CTNNB1, CTRB1, CTSD, CXCL10, CXCL11, CXCL2, CXCL8, CYP1A1, CYP1A2, CYP1B1, CYP3A4, DCAF5, DIO1, DUOX2, E2F1, E2F2, EGF, EGFR, EIF6, ELK1, ERBB2, ERBB3, ESR1, ESR2, F3, F7, FASN, FOSL2, GABRA1, GJA1, GOT1, GRIA2, GSK3B, GSR, GSTM1, GSTM2, GSTP1, HAS2, HIF1A, HK2, HMGCR, HMOX1, HSD3B1, HSD3B2, HSF1, HSPB1, HTR3A, ICAM1, IFNG, IGF2, IGFBP3, IKBKB, IL10, IL1A, IL1B, IL2, IL4, IL6, INSR, IRF1, KCNH2, KDR, LDLR, LTA4H, MAP2, MAPK1, MAPK10, MAPK14, MAPK3, MAPK8, MCL1, MDM2, MET, MMP1, MMP10, MMP2, MMP3, MMP9, MPO, MT-ND6, MTTP, MYC, NCF1, NCOA1, NCOA2, NFE2L2, NFKBIA, NKX3-1, NOS2, NOS3, NPEPPS, NR1I2, NR1I3, NR3C2, NUF2, ODC1, OLR1, OPRD1, OPRM1, PCNA, PCOLCE, PGR, PKIA, PLAT, PLAU, PLB1, PON1, POR, PPARA, PPARD, PPARG, PRKCA, PRKCB, PSMD3, PTGER3, PTGES, PTGS1, PTGS2, PYGM, RAF1, RASA1, RASSF1, RB1, RELA, RUNX1T1, RUNX2, RXRA, RXRB, SCN5A, SELE, SERPINE1, SLC2A4, SLC6A2, SLC6A3, SLC6A4, SLPI, SOAT1, SOAT2, SPP1, SREBF1, STAT1, STAT3, THBD, TNF, TOP1, TOP2A, TP53, TYR, VCAM1, VEGFA, XDH

Column: medi-102-e35193-s001.xlsx-targets_finally-175_common_elements_in_KOA_and_SMYAD
Genes (175): ABAT, ABCC1, ACACA, ACHE, ACP3, ADIPOQ, ADRA1A, ADRA2A, ADRB1, ADRB2, AHR, AHSA1, AKR1C3, AKT1, APOB, AR, ATP5F1B, BAX, BCL2, BCL2L1, BIRC5, CACNA2D1, CASP3, CASP7, CASP8, CASP9, CAT, CAV1, CCL2, CCNA2, CCNB1, CCND1, CD40LG, CDKN1A, CHEK1, CHEK2, CHRM1, CHRM2, CHRM3, CHRM4, CHUK, CRP, CTNNB1, CTRB1, CTSD, CXCL10, CXCL11, CXCL2, CXCL8, CYP1A1, CYP1A2, CYP1B1, CYP3A4, DIO1, E2F1, E2F2, EGF, EGFR, EIF6, ELK1, ERBB2, ERBB3, ESR1, ESR2, F3, F7, FASN, GJA1, GOT1, GSK3B, GSR, GSTM1, GSTP1, HAS2, HIF1A, HK2, HMGCR, HMOX1, HSD3B1, HSF1, HSPB1, ICAM1, IFNG, IGF2, IGFBP3, IKBKB, IL10, IL1A, IL1B, IL2, IL4, IL6, INSR, IRF1, KCNH2, KDR, LDLR, LTA4H, MAP2, MAPK1, MAPK10, MAPK14, MAPK3, MAPK8, MCL1, MDM2, MET, MMP1, MMP10, MMP2, MMP3, MMP9, MPO, MYC, NCF1, NCOA1, NCOA2, NFE2L2, NFKBIA, NKX3-1, NOS2, NOS3, NPEPPS, NR1I2, NR1I3, NUF2, ODC1, OLR1, OPRD1, OPRM1, PCNA, PGR, PLAT, PLAU, PLB1, PON1, POR, PPARA, PPARD, PPARG, PRKCA, PRKCB, PTGER3, PTGES, PTGS1, PTGS2, RAF1, RASA1, RASSF1, RB1, RELA, RUNX1T1, RUNX2, RXRA, RXRB, SCN5A, SELE, SERPINE1, SLC2A4, SLC6A2, SLC6A3, SLPI, SPP1, SREBF1, STAT1, STAT3, THBD, TNF, TOP1, TOP2A, TP53, TYR, VCAM1, VEGFA, XDH

Column: medi-102-e35193-s003.xlsx-GeneCards-Gene_Symbol
Genes (2123): A2M, AAGAB, AAR2, ABCA1, ABCB1, ABCB7, ABCB9, ABCC9, ABCD1, ABCD3, ABT1, ACAN, ACD, ACE, ACER3, ACKR1, ACKR3, ACLY, ACP5, ACSL4, ACTA1, ACTA2, ACTG1, ACTN4, ACVR1, ACVRL1, ADA, ADAM10, ADAM12, ADAM15, ADAM17, ADAM8, ADAMTS1, ADAMTS12, ADAMTS14, ADAMTS15, ADAMTS2, ADAMTS3, ADAMTS4, ADAMTS5, ADAMTS7, ADAMTS8, ADAMTS9, ADAMTSL1, ADAMTSL4, ADCYAP1, ADIPOQ, ADIPOR1, ADIPOR2, ADM, ADM2, ADORA3, ADPRH, ADRB2, ADSL, AEBP1, AFF2, AGAP1, AGER, AGO4, AGRN, AGTR1, AGTR2, AHCY, AHR, AHSG, AIF1, AIM2, AIMP1, AIP, AKNA, AKT1, AKT3, ALB, ALCAM, ALDH1A2, ALDOA, ALK, ALMS1, ALOX15, ALOX5, ALOX5AP, ALPI, ALPL, ALPP, ALX3, ALX4, AMBP, AMPD2, AMPD3, ANG, ANGPT1, ANGPT2, ANGPTL4, ANK3, ANKH, ANKRD55, ANKRD6, ANKS1A, ANP32A, ANXA1, ANXA2, ANXA5, ANXA6, AOC1, AP3B1, APOA1, APOB, APOBEC3A, APOBEC4, APOE, APOH, APP, AQP1, AQP3, AQP4, AQP9, AR, AREG, ARID1B, ARL13B, ARSA, ARSB, ARSH, ARSK, ASAH1, ASAH2, ASAP2, ASB8, ASCC1, ASIC5, ASPH, ASPN, ASTN2, ATF2, ATF4, ATG2B, ATIC, ATOX1, ATP13A2, ATP2B1, ATP6V0A2, ATP6V0E2, ATP7A, ATP7B, ATPSCKMT, ATR, AXIN2, AXL, AZU1, B2M, B3GALNT2, B3GALT6, B3GAT3, B4GALT1, B4GALT7, B9D2, BAG1, BAG3, BAG6, BAIAP2L1, BANF1, BAX, BAZ1B, BCAP29, BCHE, BCL2, BCL2L1, BDKRB2, BDNF, BGLAP, BGN, BIRC5, BLK, BLNK, BLOC1S1, BLTP3A, BLZF1, BMAL1, BMI1, BMP1, BMP2, BMP3, BMP4, BMP5, BMP6, BMP7, BMPR1A, BMPR1B, BMPR2, BNIP3, BPI, BRAF, BRCA2, BRD1, BRWD1, BSG, BST1, BTLA, BTNL2, BTNL8, C11orf87, C12orf60, C17orf67, C1D, C1QA, C1QB, C1QC, C1QTNF12, C1QTNF3, C1R, C1S, C3, C4BPA, C5, C5AR1, C8orf82, CA1, CA10, CA2, CABIN1, CACNA1F, CALCA, CALCR, CALM1, CALR, CAMK2A, CAMK2G, CAMP, CANT1, CANX, CAPN14, CAPN2, CAPZA1, CAPZB, CARD8, CARM1, CASP1, CASP10, CASP3, CASP7, CASP8, CASP9, CASR, CAST, CAT, CAV1, CAVIN2, CBFB, CBS, CCAR2, CCDC184, CCDC33, CCDC82, CCDC97, CCL1, CCL11, CCL13, CCL17, CCL18, CCL2, CCL20, CCL21, CCL22, CCL27, CCL3, CCL4, CCL5, CCL7, CCL8, CCN1, CCN2, CCN4, CCN6, CCNA2, CCNB1, CCND1, CCND2, CCNT1, CCR1, CCR2, CCR3, CCR4, CCR5, CCR6, CCR7, CCRL2, CD14, CD151, CD160, CD163, CD209, CD244, CD247, CD274, CD28, CD34, CD36, CD4, CD40, CD40LG, CD44, CD47, CD5, CD58, CD59, CD63, CD68, CD69, CD79A, CD80, CD83, CD84, CD86, CD8A, CD9, CDC26, CDC5L, CDC7, CDH11, CDH13, CDH2, CDH23, CDK1, CDK2, CDK2AP1, CDK4, CDKN1A, CDKN1B, CDKN2A, CDKN3, CDO1, CDX1, CEACAM16, CEACAM21, CEACAM3, CEACAM4, CEBPB, CEMIP, CEMIP2, CENPE, CENPP, CEP250, CFI, CFL2, CFLAR, CFP, CGAS, CHADL, CHAT, CHD3, CHD4, CHD8, CHD9, CHI3L1, CHIT1, CHKA, CHPF, CHPF2, CHRD, CHRDL2, CHRNA7, CHRNG, CHST11, CHST14, CHST3, CHUK, CIITA, CILP, CILP2, CIMAP2, CINP, CIRBP, CITED2, CKM, CLCN4, CLCN5, CLCN7, CLDN23, CLEC16A, CLEC18A, CLEC18C, CLEC3B, CLEC4A, CLN3, CLTC, CLU, CMA1, CMKLR1, CNBD2, CNMD, CNR1, CNR2, CNTF, COG1, COG4, COG5, COG7, COL10A1, COL11A1, COL11A2, COL1A1, COL1A2, COL20A1, COL27A1, COL2A1, COL3A1, COL4A1, COL4A3, COL4A4, COL4A5, COL5A1, COL5A2, COL6A1, COL6A3, COL6A5, COL9A1, COL9A2, COL9A3, COLGALT2, COMP, COMT, COPS5, COQ10A, COQ5, CORIN, CORT, COX17, COX5A, CP, CPAP, CPB2, CPNE1, CPNE3, CPOX, CPT2, CR1, CRADD, CRBN, CREB1, CREB3L1, CRELD2, CRH, CRHR1, CRLF1, CRLF3, CRP, CRTAC1, CRTAP, CRTC1, CRY1, CRY2, CRYAA, CRYAB, CS, CSF1, CSF1R, CSF2, CSF2RA, CSF3, CSGALNACT1, CSGALNACT2, CSK, CSMD1, CSN1S1, CSNK1E, CSPG4, CST3, CSTA, CTLA4, CTNNB1, CTSA, CTSB, CTSC, CTSD, CTSG, CTSK, CTSL, CUX1, CX3CL1, CX3CR1, CXADR, CXCL1, CXCL10, CXCL11, CXCL12, CXCL13, CXCL16, CXCL2, CXCL5, CXCL6, CXCL8, CXCL9, CXCR1, CXCR2, CXCR3, CXCR4, CXCR5, CXCR6, CYBA, CYBB, CYCS, CYP11A1, CYP19A1, CYP1A2, CYP24A1, CYP27B1, CYP2A13, CYP2C19, CYP2C9, CYP2D6, CYP3A4, CYSLTR1, CYTL1, DACT1, DAG1, DBH, DCC, DCDC1, DCN, DCP1A, DCSTAMP, DDAH2, DDB1, DDHD1, DDIT3, DDIT4, DDN, DDR1, DDR2, DDRGK1, DDX10, DDX23, DDX39B, DDX55, DEAF1, DEF6, DEFA3, DEFA5, DEFA6, DEFB1, DEFB103B, DEFB104A, DEFB104B, DEFB4A, DGAT2, DGKI, DHODH, DIO2, DIO3, DKK1, DKK3, DLG4, DLL1, DLL3, DLX3, DLX5, DMP1, DNAI2, DNAJA3, DNAJC22, DNAL4, DNASE1L3, DNMT1, DNMT3A, DNMT3B, DOT1L, DPEP1, DPF2, DPH1, DPP4, DPP7, DSC3, DSE, DSG1, DSP, DSPP, DUS4L, DUSP1, DUSP5, DYM, DYNC1I1, E2F1, EDC3, EDEM2, EDN1, EDNRA, EEF1A1, EEF1D, EEF2, EEIG1, EFEMP1, EFEMP2, EFNB1, EFNB2, EGF, EGFR, EGLN1, EIF2AK3, EIF2B1, EIF4G2, EIF6, ELANE, ELN, ELOF1, ELP1, EMC1, EMD, EMP1, EMSY, EN1, ENAM, ENG, ENO1, ENO2, ENPP1, ENPP2, ENPP3, ENTPD1, ENTPD2, EP300, EPAS1, EPHB4, EPO, EPPK1, EPYC, EQTN, ERAP1, ERAP2, ERBB2, ERCC4, ERCC6, ERG, ERGIC3, ERLEC1, ERLIN1, ERLIN2, ESR1, ESR2, EXOSC4, EXT1, EXT2, EXTL2, EZH2, EZR, F10, F11, F13A1, F2, F2R, F2RL1, F2RL2, F3, F5, F7, F8, F9, FAAH, FABP4, FAH, FAM111B, FAM20B, FAM20C, FAM53A, FANCE, FAS, FASLG, FAU, FBLIM1, FBLN1, FBLN2, FBLN5, FBN1, FBN2, FBN3, FBXO7, FBXW7, FCAR, FCGR1A, FCGR2A, FCGR2B, FCGR3A, FCGR3B, FCRL3, FDPS, FERMT2, FGA, FGF1, FGF10, FGF13, FGF18, FGF2, FGF21, FGF23, FGF3, FGF7, FGF9, FGFR1, FGFR2, FGFR3, FILIP1, FIP1L1, FKBP10, FKBP14, FKBP5, FLG, FLNA, FLT1, FLT3LG, FLT4, FMOD, FMR1, FN1, FNDC5, FOLR2, FOS, FOXC1, FOXE3, FOXG1, FOXO1, FOXO3, FOXP3, FOXP4, FPGS, FPR2, FRAS1, FRG2C, FRMD4A, FRMD7, FRZB, FSHR, FST, FSTL1, FTL, FTO, FURIN, FUS, FUT1, FUT4, FZD10, G3BP1, G6PC1, G6PD, GAB2, GADD45B, GALC, GALE, GALNS, GALNT15, GALNT18, GALNT3, GANAB, GAPDH, GAST, GATB, GBA1, GBA2, GBX2, GC, GCFC2, GCM2, GCNT4, GDF3, GDF5, GDF6, GDI1, GFPT1, GGCX, GGT7, GH1, GHR, GHRHR, GHRL, GJA1, GJB2, GK, GLA, GLB1, GLI1, GLIS3, GLT8D1, GNA11, GNAI1, GNAQ, GNAS, GNB3, GNL3, GNPTAB, GNRH1, GNS, GOLGB1, GOLPH3, GORAB, GP1BA, GP1BB, GPBAR1, GPC3, GPI, GPR101, GPR143, GPR22, GPR33, GPRC6A, GPT, GPT2, GPX3, GRB2, GREM1, GRIN2B, GRIN2D, GRK5, GRK6, GRN, GRP, GRPR, GSDME, GSK3B, GSN, GSR, GSTM1, GSTP1, GSTT1, GSTZ1, GUSB, GZMA, GZMB, H1-4, H1-7, H2AC18, H3-3B, H3-7, H4C16, H6PD, HAMP, HAPLN1, HAS1, HAS2, HAS3, HAVCR2, HBB, HBEGF, HBP1, HCFC1, HDAC2, HDAC4, HDAC7, HDAC8, HDAC9, HDC, HECTD2, HERC2, HES7, HEXA, HFE, HGD, HGF, HGSNAT, HHIP, HIF1A, HIF3A, HJV, HK2, HLA-A, HLA-B, HLA-C, HLA-DMA, HLA-DMB, HLA-DPA1, HLA-DPB1, HLA-DQA1, HLA-DQA2, HLA-DQB1, HLA-DRB1, HLA-G, HMGA1, HMGA2, HMGB1, HMGB2, HMGCR, HMGN4, HMMR, HMOX1, HMOX2, HNF4A, HNRNPA2B1, HNRNPC, HNRNPUL1, HP, HPD, HPGD, HPGDS, HPRT1, HPS3, HPS5, HPS6, HPSE, HPX, HRH1, HRH2, HRH4, HSH2D, HSP90AA1, HSP90B1, HSPA1A, HSPA4, HSPA5, HSPA8, HSPB1, HSPB2, HSPD1, HSPG2, HTR1A, HTR2A, HTRA1, HTT, HYAL1, HYAL2, IAPP, IBSP, ICAM1, ICAM3, ICOS, ICOSLG, IDS, IDUA, IFI16, IFI27, IFIH1, IFITM5, IFNA1, IFNB1, IFNG, IFNGR1, IFNL1, IFRD1, IFT43, IGDCC3, IGF1, IGF1R, IGF2, IGF2R, IGFALS, IGFBP1, IGFBP2, IGFBP3, IGFBP4, IGFBP5, IHH, IKBKB, IL10, IL10RA, IL11, IL12A, IL12B, IL13, IL15, IL15RA, IL16, IL17A, IL17B, IL17D, IL17F, IL17RA, IL18, IL18BP, IL18R1, IL18RAP, IL19, IL1A, IL1B, IL1R1, IL1R2, IL1RAP, IL1RAPL2, IL1RN, IL2, IL20, IL21, IL21R, IL22, IL22RA1, IL23A, IL23R, IL24, IL26, IL27, IL2RA, IL2RB, IL3, IL32, IL33, IL33R, IL34, IL36A, IL36R, IL37, IL38, IL4, IL4R, IL5, IL6, IL6R, IL6ST, IL7, IL7R, IL9, INHA, INHBA, INPP5K, INS, IPO8, IQCH, IRAK1, IRAK3, IRF1, IRF3, IRF5, IRF6, IRS1, IRX3, ISLR, ISLR2, ISOC1, ITCH, ITGA1, ITGA2, ITGA2B, ITGA3, ITGA4, ITGA5, ITGA6, ITGAL, ITGAM, ITGAV, ITGAX, ITGB1, ITGB2, ITGB3, ITGB6, ITGB7, ITIH1, ITIH4, ITLN1, JAG1, JAK1, JAK2, JAK3, JAM3, JRKL, JUN, JUNB, KANSL1, KANSL2, KAT5, KAZALD1, KBTBD13, KCNA2, KCNE3, KCNIP4, KCNJ11, KCNJ18, KCNJ5, KCNMA1, KCNN1, KCNQ1, KCNQ2, KCTD13, KDM1A, KDM6A, KDM6B, KDR, KEAP1, KERA, KHDRBS1, KIAA0319L, KIAA1217, KIF12, KIF22, KIR2DL3, KIR2DS2, KIR2DS4, KIR3DL1, KISS1R, KIT, KITLG, KL, KLF5, KLF9, KLK11, KLK3, KLRK1, KNG1, KNTC1, KRT18, KRT6B, KRT8, KRT86, L3MBTL2, LACC1, LAMA3, LAMA4, LAMA5, LAMB1, LAMB2, LAMB3, LBR, LCN2, LCOR, LDLR, LECT2, LEP, LEPR, LFNG, LGALS1, LGALS3, LGALS4, LGALS9, LGR4, LGR5, LIF, LIFR, LIN54, LIPA, LMNA, LMNB1, LMNB2, LMX1B, LNPEP, LOC101927180, LOC124902713, LONP1, LOX, LOXL1, LOXL2, LOXL3, LPA, LPAR1, LPIN2, LPL, LPP, LRCH1, LRMDA, LRP1, LRP5, LRP6, LRRK2, LRRN1, LTA, LTBP1, LTBP2, LTBP3, LTBP4, LTBR, LTF, LUM, LYPLAL1, M6PR, MACIR, MADCAM1, MAF, MAF1, MAFB, MAGI1, MAML2, MAN2B1, MAN2C1, MANBA, MANSC4, MAOA, MAP1LC3A, MAP2K1, MAP2K2, MAP2K3, MAP2K6, MAP3K14, MAP3K3, MAP3K7, MAP3K8, MAP3K9, MAP7, MAPK1, MAPK10, MAPK14, MAPK3, MAPK8, MAPT, MASP1, MASP2, MAT1A, MAT2A, MATN1, MATN3, MATN4, MBL2, MBTPS2, MC1R, MC2R, MC5R, MCAM, MCF2L, MCOLN1, MDM2, MECP2, MEFV, MEN1, MEOX1, MEPE, MESD, MESP2, MET, METRNL, METTL3, MFAP5, MFGE8, MFN2, MGP, MGRN1, MIA2, MIA3, MICA, MICB, MIF, MITF, MKKS, MKX, MLANA, MMD, MMP1, MMP10, MMP11, MMP12, MMP13, MMP14, MMP15, MMP16, MMP17, MMP19, MMP2, MMP24, MMP24OS, MMP28, MMP3, MMP7, MMP8, MMP9, MN1, MOB3B, MPHOSPH9, MPO, MRAP, MRC1, MRC2, MS4A13, MSH2, MSN, MST1R, MSTN, MSX1, MSX2, MT-CO1, MTHFR, MTMR2, MTOR, MTR, MTRFR, MTRR, MVK, MYC, MYCN, MYD88, MYH11, MYH14, MYH7, MYH7B, MYLK, MYO18B, NAA80, NABP1, NACA2, NAGLU, NAMPT, NARS1, NARS2, NBAS, NBR1, NCALD, NCAM1, NCOA3, NCOA6, NCOR2, NCSTN, NDST4, NEB, NEFH, NEFM, NEK4, NELFA, NELL1, NF1, NFAT5, NFATC1, NFE2L2, NFIX, NFKB1, NFKBIA, NFKBIL1, NFYC, NGF, NGFR, NGRN, NHERF1, NID2, NIN, NISCH, NIT2, NKX3-2, NLRP1, NLRP12, NLRP3, NME8, NMRAL1, NMUR1, NOD1, NOD2, NOG, NONO, NOS1, NOS2, NOS3, NOTCH1, NOTCH2, NOX1, NOX4, NPC1, NPC2, NPM1, NPPC, NPR2, NPSR1, NPY, NR1D1, NR1H2, NR1H3, NR1H4, NR1I3, NR2E3, NR3C1, NR4A1, NR4A2, NR4A3, NRBP2, NRF1, NRP1, NRP2, NSD2, NT5DC2, NT5E, NTF3, NTRK1, NTRK2, NTRK3, NUB1, NUCB2, NUDT4, NUMB, NUP160, OAT, OCA2, OCRL, OFD1, OGN, OLAH, OLIG3, OLR1, OMD, ONECUT2, OPA3, OPRD1, OPRK1, OPRL1, OPRM1, OPTC, OR10AD1, ORAI1, ORAI2, ORM1, OSM, OSTM1, OTC, OTULIN, OXT, P2RX1, P2RX7, P2RY2, P3H1, P4HA1, P4HB, P4HTM, PACSIN3, PADI2, PADI3, PADI4, PAH, PAK1, PAPPA, PAPSS1, PAPSS2, PARD3B, PARP1, PARP10, PAX1, PAX7, PAX9, PBRM1, PCM1, PCMTD1, PCNA, PCOLCE2, PCSK6, PCSK9, PDCD1, PDCD5, PDE4A, PDE4D, PDE5A, PDE8B, PDGFRA, PDGFRB, PDIA3, PDIA4, PDK4, PDPN, PDZD11, PECAM1, PEPD, PF4, PFKM, PGAP1, PGF, PGR, PHETA1, PHEX, PHF19, PHOSPHO1, PHOX2B, PIEZO1, PIGB, PIGT, PIK3C2A, PIK3CA, PIK3CB, PIK3CD, PIK3CG, PIK3R1, PITPNB, PITX1, PITX2, PKD1, PKD1L3, PKDREJ, PKM, PLA2G10, PLA2G2A, PLA2G4A, PLA2G6, PLAA, PLAT, PLAU, PLAUR, PLB1, PLEC, PLEKHA7, PLEKHM1, PLOD1, PLOD2, PLOD3, PLPP6, PLS3, PLXNC1, PNLIP, PNOC, POFUT1, POGK, POGLUT3, POLD3, POLG, POLR2J2, POLR2J3, POLR2M, POMC, POMGNT2, POMT2, PON1, POR, POSTN, PPARA, PPARG, PPARGC1A, PPARGC1B, PPBP, PPIA, PPIB, PPM1H, PPP1CA, PPP1CB, PPP1CC, PPP1R27, PPP3CA, PPT1, PRDM5, PRELP, PREP, PRG4, PRKAA1, PRKAR1A, PRKAR2B, PRKCA, PRKCD, PRKG1, PRKN, PRL, PRLR, PRNP, PROCR, PRODH, PROK2, PRPF18, PRPF8, PRRC2A, PRSS2, PRTG, PRTN3, PSAP, PSG3, PSMB8, PSMB9, PSTPIP1, PTCH1, PTEN, PTGDR2, PTGER2, PTGER4, PTGES, PTGES3, PTGS1, PTGS2, PTH, PTH1R, PTH2R, PTHLH, PTK2, PTK2B, PTN, PTPN1, PTPN11, PTPN2, PTPN22, PTPRB, PTPRC, PTPRD, PTPRJ, PUF60, PYCARD, PYY, QDPR, RAB33B, RAC1, RAD54L2, RAG1, RAG2, RAI1, RALGPS1, RARRES2, RASAL3, RASGRP3, RB1, RBBP4, RBBP7, RBIS, RBM12, RBM33, RBM39, RBM6, RBP4, RBPJ, RDX, RECK, REL, RELA, RELB, RELN, REN, REPIN1, REST, RET, RETN, RFLNA, RFT1, RFX3, RHO, RHOA, RHOB, RIGI, RIPK2, RIPK3, RIPK4, RIPPLY1, RIPPLY2, RNASE2, RNASE3, RNASE7, RNASEH2C, RNPC3, ROBO3, ROGDI, ROR2, RORA, RPA3, RPAP3, RPE65, RPGR, RPGRIP1L, RPL10A, RPL29, RPL5, RPS10, RPS20, RPS26, RRM2B, RRP9, RSPO2, RSRC2, RUNX2, RWDD2B, RXRB, S100A11, S100A12, S100A8, S100A9, S100B, S1PR2, SAA1, SAA2, SAA4, SACK1C, SAR1A, SBNO1, SCARB1, SCARB2, SCG2, SCN9A, SCNN1B, SCO2, SCRG1, SCRIB, SCUBE1, SCUBE3, SCYL1, SDC1, SDC4, SDHA, SEC14L4, SEC23A, SEC23B, SEC24D, SECISBP2, SELE, SELENON, SELL, SELP, SEMA3A, SEMA3F, SEMA4A, SENP1, SERPINA1, SERPINA12, SERPINA3, SERPINA4, SERPINA6, SERPINB5, SERPINC1, SERPINE1, SERPINE2, SERPINF1, SERPINF2, SERPINH1, SETD1A, SETD2, SETDB1, SF3B2, SF3B4, SFMBT2, SFRP4, SFRP5, SGSH, SH2B2, SH2D1A, SH3BP2, SHARPIN, SHBG, SHC1, SHH, SHMT2, SHOX, SHROOM1, SHROOM2, SIAE, SIGLEC1, SIK3, SIRPA, SIRT1, SIRT2, SIRT6, SIRT7, SLAMF6, SLBP, SLC11A1, SLC16A4, SLC17A5, SLC19A1, SLC20A1, SLC20A2, SLC22A4, SLC23A2, SLC24A5, SLC25A13, SLC25A29, SLC26A1, SLC26A2, SLC26A3, SLC26A4, SLC26A5, SLC26A6, SLC26A7, SLC26A8, SLC27A6, SLC2A1, SLC2A10, SLC2A3, SLC34A1, SLC34A3, SLC35D1, SLC38A8, SLC39A13, SLC39A14, SLC39A4, SLC39A8, SLC3A2, SLC40A1, SLC44A2, SLC45A2, SLC6A1, SLC9A2, SLCO2A1, SLPI, SMAD2, SMAD3, SMAD4, SMAD5, SMAD6, SMAD7, SMAD9, SMAP2, SMG6, SMIM23, SMN1, SMO, SMPD1, SMPD3, SMURF1, SMURF2, SMYD1, SMYD4, SNCA, SNTB1, SNX19, SOCS1, SOCS2, SOCS3, SOD1, SOD2, SOD3, SOST, SOX11, SOX4, SOX5, SOX6, SOX8, SOX9, SP1, SP7, SPAM1, SPANXN3, SPARC, SPATC1, SPCS2, SPECC1L, SPG11, SPG7, SPHK2, SPON1, SPP1, SPPL2A, SPRY1, SPRY4, SPTBN1, SQSTM1, SRC, SRD5A1, SREBF2, SRF, SSPN, SST, STAB1, STAMBP, STAMBPL1, STAT1, STAT3, STAT4, STAT5B, STAT6, STC1, STEAP4, STH, STIM1, STING1, STK11, STRA6, STRC, STS, STX16, STX5, SUCLG2, SULF1, SUMF1, SUMO1, SUN1, SUN2, SUPT20H, SUPT3H, SYK, SYNE2, SYNE3, SYNJ2BP, SYVN1, TAB2, TAC1, TACC3, TACR1, TAF11, TAGAP, TAGLN, TAP2, TAPBP, TARDBP, TAS1R2, TAT, TBL1X, TBX22, TBX4, TBX5, TBX6, TCEAL2, TCF4, TCF7L1, TCF7L2, TCIRG1, TCOF1, TCP11, TCTN3, TEAD3, TECTB, TEK, TENT5A, TEP1, TERF2, TERT, TF, TFAP2A, TFDP1, TFEB, TFPI, TFRC, TGDS, TGFA, TGFB1, TGFB2, TGFB3, TGFBR1, TGFBR2, TGFBR3, TGIF1, TGM2, TH, THBD, THBS1, THBS2, THBS3, THBS4, THPO, THRA, THSD4, THSD7B, THY1, TIA1, TIMP1, TIMP2, TIMP3, TIPIN, TK1, TLR1, TLR10, TLR2, TLR3, TLR4, TLR7, TLR9, TMED2, TMEM106C, TMEM126A, TMEM167A, TMEM176A, TMEM176B, TMEM18, TMEM222, TMEM38B, TMEM43, TMEM61, TMEM91, TMPO, TMSB4X, TMTC3, TNC, TNF, TNFAIP3, TNFAIP6, TNFRSF10A, TNFRSF10B, TNFRSF10D, TNFRSF11A, TNFRSF11B, TNFRSF12A, TNFRSF13C, TNFRSF18, TNFRSF1A, TNFRSF1B, TNFRSF4, TNFRSF6B, TNFRSF9, TNFSF10, TNFSF11, TNFSF12, TNFSF13, TNFSF13B, TNFSF14, TNFSF8, TNIP1, TNIP3, TNKS, TNN, TNNI1, TNNI2, TNNT1, TNNT3, TNR, TNXB, TOR1AIP2, TP53, TP53AIP1, TPI1, TPM2, TPM3, TPM4, TPO, TPP1, TPR, TPSAB1, TRA2B, TRAF1, TRAF3, TRAF3IP2, TRAF6, TRAIP, TRAPPC1, TRAPPC10, TRAPPC11, TRAPPC12, TRAPPC13, TRAPPC2, TRAPPC2B, TRAPPC2L, TRAPPC3, TRAPPC3L, TRAPPC4, TRAPPC5, TRAPPC6A, TRAPPC6B, TRAPPC8, TRAPPC9, TREX1, TRH, TRIB3, TRIM2, TRIM24, TRIM32, TRIM8, TRIP11, TRIP4, TRPA1, TRPC1, TRPC5, TRPC6, TRPM6, TRPS1, TRPV1, TRPV4, TRPV6, TSC22D3, TSEN15, TSKU, TSLIG3A, TSLP, TSPAN4, TSPO, TTF2, TTN, TTR, TUBB3, TUG1, TUT7, TWIST1, TXNDC5, TXNRD2, TYK2, TYMP, TYR, TYRP1, UBA1, UBA5, UBL5, UCMA, UCN, UCN2, UCN3, UFC1, UFSP2, UGCG, UGDH, UGT8, ULK1, UNC5C, UQCC1, UQCC5, USP16, USP24, USP33, USP50, USP8, UTS2, UVSSA, VCAM1, VCAN, VCP, VDR, VEGFA, VEGFC, VIL1, VIM, VIP, VIPR1, VIPR2, VMA22, VPS33A, VPS45, VTN, VWF, WARS1, WIF1, WNT1, WNT10A, WNT16, WNT3A, WNT5A, WNT7A, WNT9A, WRN, WSCD2, WWP2, XCL2, XDH, XIAP, XK, XRCC4, XYLT1, XYLT2, YAF2, YIPF3, YWHAE, YY1, ZAP70, ZBED5, ZBTB43, ZC3H11B, ZC3H3, ZCCHC8, ZEB2, ZFP36, ZFP36L1, ZMPSTE24, ZNF23, ZNF277, ZNF302, ZNF334, ZNF354A, ZNF440, ZNF469, ZNF641, ZNF687, ZNF705A, ZNF76, ZNFX1, ZSWIM6, ZWILCH

Column: medi-102-e35193-s003.xlsx-MalaCards-Symbol; medi-102-e35193-s003.xlsx-MalaCards-Symbol_1
Genes (59): ACAN, ADAM10, ADAMTS14, ADAMTS4, ADAMTS5, ASPN, BGLAP, BMP2, BMP5, CHI3L1, CILP, COL10A1, COL11A2, COL2A1, COL9A1, COL9A2, COL9A3, COMP, CRP, CTSK, CXCL8, DCN, DDR2, FRZB, GDF5, HAPLN1, IGF1, IL17A, IL1A, IL1B, IL1R1, IL1RN, IL6, KCNJ5, KCTD13, LRCH1, MATN1, MATN3, MCF2L, MGP, MMP1, MMP13, MMP3, MMP9, PRG4, PTGS1, PTGS2, RUNX2, SMAD3, SOX9, TGFB1, TIMP1, TMSB4X, TNF, TNFAIP6, TNFRSF11B, TNFSF11, UCMA, UFC1

Column: medi-102-e35193-s003.xlsx-DisGeNET-Gene
Genes (330): ABCB6, ACAN, ACE, ACLY, ACP5, ACR, ADAM12, ADAMTS14, ADAMTS3, ADAMTS4, ADAMTS5, ADAMTS9, ADCYAP1, ADIPOQ, ADIPOR1, AGAP1, AGER, AGT, AGTR1, AKNA, ALB, ALDH1A2, AMH, ANGPT2, ANKRD6, AOC3, AP3B1, APLN, AQP1, AR, ASPN, ASPSCR1, BAG6, BAK1, BAX, BCAR1, BCL2, BCL9, BDKRB2, BGLAP, BMP5, BPI, BTNL2, BTNL8, BUD31, C4BPA, CALCA, CALM1, CARD14, CCDC33, CCL11, CCL2, CCL20, CCL3, CCL4, CCL4L1, CCL4L2, CCN2, CCND1, CCR2, CCR6, CCR7, CD36, CD40, CD44, CDAN1, CDH2, CDK2, CDK4, CDX2, CFP, CHADL, CHI3L1, CHRM3, CIRBP, CLEC11A, CNR2, COL11A1, COL11A2, COL2A1, COL9A2, COMP, CORO7, COX5A, COX8A, CPOX, CRADD, CREB1, CRP, CSE1L, CSF3, CTNNB1, CTNND1, CTRL, CTSK, CXCL1, CXCL10, CXCL8, CYBA, CYBB, DDR2, DKK1, DOT1L, DYNC1I1, EEF1A1, EFEMP1, EGF, EIF2AK3, EIF3K, ELAVL2, ENHO, EPAS1, ERG, ESR1, ESR2, F2RL1, FABP4, FAS, FASLG, FGF18, FN1, FOXK1, FOXO1, FOXP3, FRZB, FST, FTO, FUT4, GDF5, GDF6, GLA, GLIS3, GLT8D1, GMDS, GNAS, GNL3, GORASP1, GPC3, GREM1, GRK5, GSDMD, GSTM1, GSTT1, GTF3A, HDAC7, HFE, HIF1A, HLA-DPB1, HMGB1, HSPA14, HSPA4, HSPD1, HSPG2, IGF1, IGF1R, IL10, IL13, IL16, IL17A, IL17F, IL18, IL18R1, IL1A, IL1B, IL1R1, IL1RN, IL21, IL22, IL23A, IL34, IL4, IL6, ITGAV, ITIH1, KALRN, KDM5D, KHDRBS1, KIAA1217, KL, LBP, LCTL, LEP, LEPR, LOXL2, LPAR1, LRCH1, LRP2, LTBP1, LUM, MAGI1, MAP2K6, MAPK8, MED12, MGP, MMP1, MMP13, MMP2, MMP3, MMP8, MMP9, MOK, MSTN, MT-CO2, MYD88, MZB1, NF1, NFAT5, NGF, NHS, NLRP1, NLRP3, NME8, NOG, NR1I2, NT5DC2, NTRK1, OLR1, PAPSS2, PCDHGA12, PCSK6, PCYT1A, PDCD1, PDE3B, PDZK1, PENK, PEPD, PI3, PIK3CA, PIK3CB, PIK3CD, PIK3CG, PITX1, PLAU, PLIN1, PLK2, POMC, PON1, POSTN, POU5F1, POU5F1B, PPARA, PRDX2, PRG4, PRKAR1A, PRNP, PTGER4, PTGES, PTGS2, PTH, PTPN5, R3HDM2, RELA, REN, RETN, RHOB, RUNX2, S100A12, SAMSN1, SBNO1, SDC4, SEMA6A, SERPINB2, SERPINE1, SFRP1, SIK1, SIRT1, SLBP, SLC14A1, SLC22A3, SLC26A2, SLC52A1, SLC6A5, SLC8A1, SMAD3, SMG6, SMUG1, SOCS3, SOST, SOX9, SPCS1, SPINK1, SPP1, SREBF2, STC1, SULF1, SUPT3H, SYT1, TAC1, TACR1, TBX1, TCF21, TCP1, TENT5A, TGFA, TGFB1, TGFBR1, TGFBR3, TGM2, THBS4, THRSP, TIMP1, TIMP2, TLR2, TLR3, TLR4, TLR9, TNF, TNFAIP6, TNFRSF11B, TNFRSF17, TNFRSF1A, TNFRSF1B, TNFSF11, TP53, TRAF3, TRPV1, TSPO, TWIST1, UBE3B, UCMA, UQCC1, USF1, USP8, VDR, VEGFA, VIP, WNK1, WWP2, XCL2, ZNF410
